Paper: PMC2958851
Source: Rummagene, which extracts columns of genes from supplementary tables. Genes are given as human symbols even where the study used another organism, and not in the table's order.

Column: pone.0013556.s008.doc-0-Gene; pone.0013556.s008.doc-0-Gene_1
Caption: (informative) and homozygotes. Informative samples were analysed for allelic expression using intron crossing primers (**Table S3**)  Allele specific assays for gene expression - detailing SNPs, transcripts, primers and amplicon size. Genotyping, PCR using genomic DNA template; RT, PCR using cDNA template, i.e. post reverse transcription reaction; D, direction; Tm, annealing temperature; JF, primers designed by Jennifer Frost.(0.14 MB DOC)  Click here for additional data file
Genes (12): SLC67A1, GNAS, IGF2R, KCNQ1, MEST, SNRPN, NDN, IGF2, PEG10, PLAGL1, NAP1L5, GRB10

Column: pone.0013556.s006.doc-0-Gene_cluster
Caption: not shown. Mid log-linear phase cycle numbers were then used for allelic expression nqRT-PCR (**Table S1**)  Complete list of QRT-PCR, non quantitative PCR and allelic expression analysis data for all imprinted genes analysed. Prom, promoter; MAT/PAT, maternally/paternally methylated DMR; G/S, DMR established in the germline/post fertilisation; Mat/Pat, maternal/paternal allele expressed; BT, below QPCR detection, i.e. linear amplification was not reached by Threshold, equivalent to a 2-dCt of less than 1x10-12; U, below non-quantitative RT-PCR detection up to 45 cycles; M/B, mono/biallelic; For QPCR: Pl, Placenta; Li, Liver; Br, brain; BM, bone marrow; ND, not done, ‘highest’ indicates that expression relative to the other tissues was highest in PBL. dCtB-dCtA, difference between the dCts of PBLA and PBLB. 2-dCtPBL A/B (3 s.f.), values are shown to 3 significant figures. The fractions in the ‘Allelic Expression’ column indicate the number of biallelic or monoallelic samples there were of the total that were heterozygous (i.e. informative) for each SNP. The number of informative samples represents the total found following genotyping of 50 individuals. *Methylated allele of DMR identified in previously published work, references as shown. ** Parent-of-origin of expression established in previously published work from other laboratories - the various references for imprinted expression and parent-of origin for each gene may be located at http://igc.otago.ac.nz/table.html.(0.16 MB DOC)  Click here for additional data file
Genes (13): MCTS2, HTRA2, IGF2R, PEG3, GRB10, KCNQ1, PEG10, WT1, NAP1L5, NNAT, DIRAS3, TP73, GNAS
